Paper: PMC12768373
Source: Rummagene, which extracts columns of genes from supplementary tables. Genes are given as human symbols even where the study used another organism, and not in the table's order.

Column: ppat.1013810.s015.xlsx-siLinc_Ra_vs_siNC_Ra-Gene_Symbol
Genes (462): VIM ATP6V1C2 CSTB GLIPR1 MYC SRPRA UROD MNDA KLF6 RCN1 CTSL IRAG2 DHRS3 DUSP4 MAP2 COX7B UQCRC2 C3 XIRP1 FABP4 NCF2 SNX9 GANAB MICAL3 TRAF1 TCOF1 BST1 FZD7 MTSS1 NIPAL2 UBE2F DGKD CASP7 PAM GNS C3orf80 BMP6 TIMP1 WIPF3 RAB31 LY86 CXCL8 RPL34 DBI CXCL3 TAC4 APOC2 UAP1L1 GLA CDC42SE1 IFI6 CPQ RAD23A RNF130 HIVEP2 KDM6B ANXA2 RGPD1 ZNF678 TXNRD1 PTDSS1 MAP4K4 ATP6V1D KCNMA1 RIN2 GBP5 ZNF366 RPL17 COL4A2 EMC10 HMGN3 NPRL2 SLC43A2 PRKD2 TFEB PXN KDELR1 HK2 KDELR3 PHLDB1 KLF3 TRIB1 LGALS1 SRGAP2 ETV3 POLE OTOF TBX3 HERC6 RAPGEF1 YWHAZ RGS1 ETV3L TSG101 BCL2A1 PLK2 ATP1B4 SLC22A4 CHIT1 TNF ADCK2 FSBP CREG1 VASH1 KLHL21 SDS LYPLA2 SEMA6B SRCAP IFI35 TMCO1 CRISPLD1 CCL4L1 KLF2 TOMM5 STX12 SDCBP TSC22D1 HIF1A MESD MDGA1 IL1B NID1 SEMA4A SLC48A1 TPT1 PIKFYVE SLC31A2 PPP2R3A KMT2D MYL6 RGL1 TMT1B ELOVL5 PLXNA1 CXCL1 LITAF LRG1 TM4SF19 PAG1 ARF4 CYB5R2 ITPR1 FAR2 PRDM1 SC5D TNIP3 CMIP EXTL2 SNRPG JUN KCNA10 CETN2 SYNJ2 TPM4 CASS4 ZNF385A PTCD1 CCL2 CCL4 ZFP36L1 HMGA2 NRGN SUCNR1 DNAI3 STOM RASSF4 CD83 DAD1 WIPF1 SLA RPL23A G6PD SPOCD1 BCL6 ZMYND8 SSH1 CYBRD1 ADORA3 MAP1B PRDX1 TLR1 SVIL ITGB8 ERGIC1 BCAN H2BC21 BLTP3A PHAF1 POLR2J3 SOCS3 GPAT3 CD276 CSK GPI CYP19A1 LYST UBASH3B SPSB1 LILRB4 PDPN EMP1 TNPO1 NCK2 PLD3 ITGAM KITLG TDO2 ST3GAL4 CAPG RGS16 REEP3 SH3BGRL TEX9 RRM2 OGFR ROBO1 MMP19 HIC1 ATXN2L NOLC1 DCANP1 ARHGEF2 CXCL6 RPS15A IRF8 MACROH2A1 PDE4B PCNX3 CD53 LSP1 GIPC3 NLRP3 DTL RHOB ABL2 ITGB7 MGST3 VPS35 CCL20 KIFC2 SERPINF1 RAB5B SDC3 SIPA1L1 ROR2 ZBTB21 MILR1 TOR3A MERTK SMOX ZNF697 ENPP1 SLC5A3 IDO1 FAM20C SAT1 RCAN1 AKIRIN2 EGR1 LRRC32 FLNB CCL22 ZNF267 MMP13 RPS24 LDAF1 FADS2 H2AC25 MXD1 S100A6 PON2 ME1 PRDX4 SERPINB4 HIPK2 PECAM1 SLC17A5 APOE LOC102723996 ERBB4 CD22 RGPD5 FABP5 PBX3 MICAL1 RASSF2 ATG2A CCL3 FN1 ZFP36L2 CLIC4 PLIN2 SLAMF7 NT5E ALDOC CD80 GPR183 PGD SERPINB7 NREP CPVL NRG1 ADAP2 ABCC3 ZBTB18 NRAP SDC2 PTPRE CXCL12 WBP11 HLA-DRB5 FMNL1 SLCO4A1 COL9A2 RFLNB RFX8 SMC6 LMO4 CCDC88C UBA7 UNC5B ABTB2 CCL8 LOC110384692 PNMA2 DUSP5 FBXO32 IDI1 IL7R MT2A ATP5MC1 FNTB ITGA2 CYP1B1 MAFB ITGB5 MACF1 CDS2 SLC22A17 MAST4 CITED2 ATP5MF-PTCD1 CCSAP JAG1 MMP9 PIM1 LAT2 TOB1 SLC29A1 LDHB TEX30 CHI3L1 ETS2 CMTM3 CD46 PHLDA1 RPL27 ATP9A CYTIP ABHD16B ITGA7 SPP1 FAM156A HS6ST2 SLCO2B1 PLEKHM1 APOC1 PLXDC2 SPINK1 GTPBP8 CERCAM CLU PIM2 CD9 CYP51A1 EPOP P2RY6 EHD1 DYNLT1 LPL SLC7A8 RFTN1 TM4SF1 CSF1 GLIS3 TGFBR1 ARHGAP15 PTPRJ PADI2 STK17A MX1 CNST IFI30 ABCC1 CAST ARHGAP21 GPC1 QPRT PLD1 YIF1B RGS2 DLX3 LAPTM4A ADK CXCL2 UPP1 DNASE2 NFATC2 SLC1A3 MSMO1 DAZAP2 PLXNA2 RAB7B CTNND1 DUSP7 CCL3L1 THBD TMSB4X OCSTAMP NRCAM RPS27 LRRC8D PAIP2 SETD1B TAF3 THYN1 ASAH1 TAGAP CSF3R CD93 ECE1 MPC1 KCNMB1 ZNF532 PFKP PPP1R15A GRIPAP1 DOT1L SCD RPL14 ZNF616 PRTN3 MCM5 RASSF5 HMOX1 DUSP6 PMEPA1 CSPG4 RESF1 CRTAP MYEOV GOLGA8Q GPNMB MAPK6 TGM2 DRAM2 GAK HDAC9 KDM2A ETS1 VCL
